Paper: PMC3857258
Gene lists read by software from the paper's tables and supplementary files (Rummagene). Names were converted to human gene symbols, whatever the organism studied; row order is not kept.

Column: pone.0082616.s007.docx-0-Gene_Symbol
Caption: LR♂ × LW♀ and LW♂ × LR♀ crosses are listed in Table S3 and **Table S4**  Top ten DEGs according to FC value in the LW♂ × LR♀ cross. (DOCX)  Click here for additional data file
Genes (13): CHI3L1, CDK1, GH1, KCNS3, RHCG, DNAJB1, HSPH1, TNFSF10, LAG3, HSPA1A, CCNB1, SELE, MYH4

Column: pone.0082616.s006.docx-0-Gene_Symbol_1
Caption: from both the LR♂ × LW♀ and LW♂ × LR♀ crosses are listed in **Table S3**  Top ten DEGs according to FC value in the LR♂ × LW♀ cross. (DOCX)  Click here for additional data file
Genes (11): SERPINE1, UCHL1, DDIT3, CCL2, STC2, C3, PSMD4, SOX9, CD180, IL6, HK2
